Source: Rummagene, which extracts columns of genes from supplementary tables. Genes are given as human symbols even where the study used another organism, and not in the table's order.

Genes (79): ABLIM1 ACTB AFDN AHNAK ALDOA ANAPC7 ARHGEF5 ATXN3 CASKIN2 CDH5 CDK16 CDV3 CNN3 CTNNAL1 CTNND1 CTTN CXADR DLD EFNB2 EMD ENSA EP400 EPB41L2 EPHA2 ERBB2 FAF2 FASN FRS2 FYN GAB1 GAPDH GPI GSTO1 H2AC20 H2BC12 H2BC13 HMGA1 HNRNPA2B1 HNRNPH1 HNRNPM HNRNPU IFT88 INPPL1 LPP LSM2 LYN MPZL1 MTREX MYC OCLN OSMR PDLIM5 PIP5K1A PKP3 PLEC PPIA PRP4K PTBP1 PTK6 PTPN11 PTTG1IP RAPH1 RBM14 RFFL RPLP2 RPS8 SHC1 SIGIRR SLC20A2 SMAGP SNRNP40 SPRY4 TNS3 TOM1L1 TRIM33 TUBAL3 UBE2N UGGT1 VAMP8
Column: pcbi.1010690.s016.xlsx-Genes_affected_by_four_drugs-Gene
Caption: and afatinib (Fig 1A and 1B). A total of 12,461 unique PTMs were identified (**S1 Table**)  Quantitation of unique PTMs (acetylation, phosphorylation, and ubiquitination) identified using SEPTM proteomics.(XLSX)  Click here for additional data file

Genes (37): ACTB ALDOA ANXA5 DDX39B DDX5 EEF1A1 G3BP1 G6PD H1-5 HNRNPA1 HNRNPAB HNRNPD HNRNPL HNRNPU HSPA8 INF2 MYH9 PKM PRDX6 PSMA6 PTBP3 PTTG1IP RACK1 RAN RPL23 RPL24 RPL38 RPS21 SET SNRPB SRSF1 SSB TPI1 TRIM28 UCHL5 YWHAQ YWHAZ
Column: pcbi.1010690.s016.xlsx-PTMs_with_common_sites-Protein

Paper: PMC10089347
